Paper: PMC3553517
Gene lists read by software from the paper's tables and supplementary files (Rummagene). Names were converted to human gene symbols, whatever the organism studied; row order is not kept.

Column: bjc2012510x2.xls-Sheet1-Target_gene
Caption: Click here for additional data file
Genes (401): A1CF, ABCC4, ABHD17B, ABHD2, ABL2, ADCYAP1R1, ADD2, ADD3, AFAP1L2, AFF1, AHCYL1, AKAP13, AKAP6, ALS2, AMER1, AMMECR1, AMOTL1, ANKRD12, ANKRD33B, AP2B1, AP3M1, ARHGAP26, ARHGEF1, ARHGEF40, ARID3B, ARK2C, ARL15, ARPC4-TTLL3, ASAP3, ASH1L, ATG2B, ATOH8, ATP10A, ATP10B, ATP11C, ATP6V1A, BBC3, BBS9, BCL2, BCORL1, BRD2, BSN, C1orf115, CACHD1, CACNA1A, CACNA1C, CACNA1E, CALM1, CALN1, CAPRIN1, CASK, CBL, CBX5, CCDC149, CCDC184, CCN2, CD44, CDH5, CHST10, CNNM1, CNNM3, COL1A1, COL5A1, COL5A2, COL5A3, COX18, CPD, CPEB2, CPLX2, CREB5, CREBL2, CREBZF, CRELD1, CRLF3, CSNK1G3, CTC1, CTNND1, DAPK1, DCAKD, DCLK1, DCX, DDAH1, DELE1, DENND1B, DGKB, DIP2B, DIXDC1, DLG3, DNAJC3, DOCK2, DQX1, DTNB, EARS2, EEF2K, EFS, EGLN1, EMP1, ENPP1, ENSA, EPB41, EPB41L5, EPG5, EPM2AIP1, ERAP1, ERBB3, ERCC6, ESRRG, ETV6, EXTL3, FADS6, FAM111A, FAM117A, FAM91A1, FAR1, FBXO46, FGD6, FGF1, FGF9, FMN1, FNDC3B, FNDC5, FOSL2, FRS2, FUT4, FXYD3, GABARAPL1, GARIN1B, GCNT1, GDF10, GFOD2, GFPT2, GID8, GIGYF2, GLI3, GNS, GOLM1, GPR180, GRHL2, GRIPAP1, GSR, GXYLT1, HABP2, HDAC7, HHLA2, HIPK2, HK2, HOXA7, HSPB7, HTR2C, HTR7, IGF1R, IGF2R, IGFBP5, INO80D, IQSEC1, ITGA6, ITGB8, ITM2B, KANK4, KAT7, KCMF1, KCND1, KCNH8, KCNJ10, KCNK10, KIF3B, KLC2, KLF13, KLF5, KLLN, KPNA1, KRAS, KRT80, LARP1, LARP4, LASP1, LBH, LIFR, LIMK1, LIMK2, LMO4, LOXL4, LPAR2, LRRC8B, LSAMP, MAB21L1, MAF, MAP1B, MAP3K7, MAPK1, MAPK7, MARCKS, MARK2, MBOAT2, MCF2, MDGA1, MEDAG, MEGF9, MEX3C, MFAP3, MFSD6, MIP, MIPOL1, MIX23, MLLT3, MOGS, MOSPD1, MPPED1, MRTFB, MSI2, MSL1, MSR1, MTPN, MYBL2, MYO3A, MYO6, NAP1L4, NCBP1, NCOA7, NDFIP1, NECAP1, NEXMIF, NFATC1, NFIC, NLRP1, NOVA1, NPR3, NRAS, NRSN1, NRSN2, NSD2, NUAK2, OSER1, OTUD4, PAN3, PATJ, PC, PCMT1, PDGFRA, PDIA6, PDPR, PGK1, PHF6, PHLDB1, PHTF2, PLAGL2, PLAU, PLEKHG2, PLEKHM3, PLEKHO2, PLXNA4, POU2F1, PPM1E, PPP2R2A, PPP2R3A, PPT2, PRKCE, PRPF19, PSD3, PSME4, PTBP3, PTGS2, PTPN11, PTPN14, PUS10, QKI, RALGPS1, RARG, RASAL2, RASSF6, RBM24, REEP3, RER1, RGSL1, RICTOR, RLIM, RMND5A, RNF6, RPS6KL1, RSRC2, RTL9, SACK1F, SAMD8, SCAF8, SCAMP4, SCGB1A1, SCN2B, SDC3, SEC14L5, SECISBP2L, SELENOI, SERPINE1, SESTD1, SEZ6L, SFMBT2, SH3PXD2A, SIDT1, SINHCAF, SIX4, SLC16A2, SLC22A3, SLC25A15, SLC25A25, SLC28A3, SLC30A8, SLC35A4, SLC35F1, SLC38A2, SLC39A10, SLC39A11, SLC5A12, SLC7A11, SLCO2A1, SLU7, SMAD3, SMARCD2, SMNDC1, SOBP, SOX6, SP7, SPRY3, SRCIN1, SRGAP2, SRSF11, SSH2, ST8SIA4, STAC, STMN3, STRN3, STXBP1, SV2B, SVEP1, SVIL, SYT3, TANC2, TAOK2, TAPBP, TARDBP, TCF20, TENT4B, TET1, TET2, TLK2, TM2D2, TMEM121, TMEM127, TMEM132B, TMEM135, TMEM167B, TMEM41B, TMOD2, TNP1, TNRC6C, TNS3, TOB2, TOR1AIP2, TPM3, TPM4, TRAM2, TRAPPC8, TRPC5, TRPS1, TSC22D3, TSHR, TSKU, TSPAN14, TTPA, TTYH3, TUB, TXLNB, UBALD2, UBE2E1, UBE2E3, UCK2, UNC5A, UPF1, USP45, USP46, VAMP7, VAPB, VASH1, VPS37A, WNT5B, WSCD1, WWC3, XK, XPO5, YIF1B, ZBED5, ZBTB44, ZC4H2, ZDHHC2, ZHX3, ZNF148, ZNF182, ZNF236, ZNF275, ZNF526, ZNF583, ZNF618, ZSCAN20
